Gene lists read by software from the paper's tables and supplementary files (Rummagene). Names were converted to human gene symbols, whatever the organism studied; row order is not kept.

Genes (11): SLC2A1, SLC2A11, SLC2A12, SLC2A13, SLC2A14, SLC2A2, SLC2A3, SLC2A4, SLC2A5, SLC2A6, SLC2A7
Column: ISRN.VETERINARY.SCIENCE2014-409547.nxml--Protein
Caption: urate across the plasma membrane down-gradient. Tissue distribution and major function(s) are listed in **Table 1**  Summary of the main location and function of facilitative glucose transporter family [7, 8, 156]GLUT1GLUT2GLUT3GLUT4GLUT5GLUT6GLUT7GLUT8GLUT9GLUT10GLUT11GLUT12HMITGLUT14

Paper: PMC4060548
